Paper: PMC6430080
Gene lists read by software from the paper's tables and supplementary files (Rummagene). Names were converted to human gene symbols, whatever the organism studied; row order is not kept.

Column: mmc2.docx-0-Entry
Genes (62): ACTA1, ACTG1, APOA1, ARAP1, ATM, BNC2, BRCA1, BTBD9, C1RL, C4BPA, C8A, C8B, C8G, C9, CATSPERB, CD14, CHD1, CLU, COG5, DNAH9, DRP2, EML1, ENPP2, EPHA6, ERGIC2, F11, F12, FBXL6, HECTD1, HRG, ITIH3, ITIH4, KNG1, LRG1, MACF1, MAD1L1, MAK, MAPK8, MICU2, NBPF1, NF1, PARK7, PCF11, PGM5, PHF8, PKD1L3, PKM, PLCE1, PLG, PTPRM, PZP, RPS6KA1, RYR1, SEMA3A, SERPINI1, SETD2, SETX, SH3BP4, TRPM1, TTC6, ZNF282, ZNF607

Column: mmc2.docx-1-Entry
Genes (60): ABCF1, ACSL5, APOL2, ATP1A1, B2M, BCORL1, BOC, BTN3A2, C1QA, C2CD2L, CALML3, CAPG, CCDC88A, CD44, CDH5, CENPE, CLEC18B, CTNND1, DAO, DENND2B, DOCK4, DYTN, ENTPD5, FARP2, FCGBP, FRAS1, GLI1, GOLGA4, HAUS3, ITSN1, L1CAM, LIFR, LUM, MAD2L1, METTL22, MTCL2, MVP, MYF5, MYH8, MYL5, MYO18A, NCAM1, NCOR1, NDUFAF2, NEURL4, NLRP2, PLXND1, RASAL2, RBP4, RC3H2, SLC12A6, SMC4, TEP1, TNFAIP3, VPS50, ZBTB42, ZFYVE26, ZNF496, ZNF709, ZNF74

Column: mmc2.docx-2-Symbol
Genes (89): ABCA1, ACE, ACTB, APOA1, APOB, APOE, B2M, BAX, BCL2, BCL2A1, BCL2L1, BID, BIRC3, CCL2, CCL5, CCN2, CCR1, CCR2, CD44, CDH5, CFLAR, COL3A1, CSF1, CSF2, EGR1, ELN, ENG, FABP3, FAS, FGA, FGF2, FN1, GAPDH, HBEGF, HPRT1, ICAM1, IFNAR2, IFNG, IL1A, IL1R1, IL1R2, IL2, IL3, IL4, IL5, ITGA2, ITGA5, ITGAX, ITGB2, KDR, KLF2, LAMA1, LDLR, LIF, LPA, LPL, MMP1, MMP3, MSR1, NFKB1, NOS3, NPY, NR1H3, PDGFA, PDGFB, PDGFRB, PLIN2, PPARA, PPARD, PPARG, PTGS1, RPLP0, RXRA, SELE, SELL, SELPLG, SERPINB2, SERPINE1, SOD1, SPP1, TGFB1, TGFB2, THBS4, TNC, TNF, TNFAIP3, VCAM1, VEGFA, VWF

Column: mmc2.docx-3-Entry
Genes (18): ACTR2, APOH, CTSD, FGA, FGB, FGG, GC, GDF15, GDI1, HRG, ITIH4, ORM1, ORM2, PSMA5, PSMB1, PSMB4, SERPINA1, SERPING1

Column: mmc2.docx-4-Entry
Genes (47): A1BG, A2M, ANP32A, ANXA1, APOA1, APOH, AZGP1, CALR, CFB, CFL1, CP, DCBLD2, EEF1G, FGA, FGB, FGG, GC, GDI1, GDI2, GOT2, HBA1, HBB, HNRNPA1, HNRNPA2B1, HP, HPR, HPX, HRG, HSP90B1, HSPA5, HSPH1, KNG1, NME2, NUCLEOLIN, ORM1, P4HB, PDIA3, PDIA4, PLG, PRDX1, RTN4, SERPINA1, SERPINC1, SERPING1, TF, TPM1, TTR
